Source: Rummagene, which extracts columns of genes from supplementary tables. Genes are given as human symbols even where the study used another organism, and not in the table's order.

Genes (17): PSMD1, RPS13, RPS15, RPS16, RPS17, RPS18, RPS19, RPS20, RPS21, RPS23, RPS24, RPS25, RPS26, RPS27, RPS28, RPS29, RPS5
Column: PSYP-63-e70405-s001.docx-7-Subjects

Paper: PMC13614478
